Source: Rummagene, which extracts columns of genes from supplementary tables. Genes are given as human symbols even where the study used another organism, and not in the table's order.

Genes (85): COL12A1, NGFR, LAMP1, SELP, COL4A5, COL6A1, TGFBR3, COL18A1, PTN, COL5A2, CD55, COL3A1, SORL1, PGRMC2, CXADR, COL16A1, EFNB2, FLT4, MDK, NECTIN2, CSF1R, PDGFRA, CLEC2D, COL6A2, HLA-C, COL8A1, FZD4, COL4A6, CD74, CXCR4, ADORA2A, NCR3, SPP1, COL5A3, SELL, CADM1, LAMC1, COL14A1, TNC, ALOX5, COL4A4, COL15A1, NTRK2, VCAM1, COL4A3, FBN1, IGF1, CD44, VSIR, COL1A2, ICOS, PODXL, NOTCH3, TEK, JAM2, SELPLG, IGF2R, CADM3, TNFSF14, PTGER4, CD40LG, COL5A1, RIPK1, COL1A1, TNFRSF6B, FN1, CD46, L1CAM, KDR, EPHA4, PLXNB2, ACKR3, SIRPA, COL4A2, NRP2, COL24A1, COL4A1, ACKR4, DPP4, LRP1, COL21A1, CXCR3, EPHA2, NOTCH2, CRTAM
Column: Table11.XLSX-cell_comm_annotation_anestrus-Supplementary_Data_11_Cell_communication_annotation_within_yak_ovaries_during_anestrous_period

Genes (49): SELL, EFNB1, TGFB3, SPP1, EFNA2, TNF, EPHA4, IGF2, CCL5, CADM1, INHA, L1CAM, VEGFA, CCL4L2, MDK, TNFRSF6B, NAMPT, JAG1, ALOX5AP, CADM4, TGFB1, BAG6, COPA, PDGFC, SELP, NECTIN3, FAM3C, FASLG, JAG2, PDGFA, ANGPT2, CSF1, NTF3, ADGRE5, BMP6, NGF, DLL1, WNT2B, APP, EFNA1, BMP4, PTPRZ1, CD47, CD34, TNFSF10, ANGPT4, CXCL12, HBEGF, PTN
Column: Table11.XLSX-cell_comm_annotation_anestrus-Unnamed_1

Genes (1151): UPK3B, ZGRF1, RGS17, CAPRIN2, FHL2, TNC, HIGD1B, OAF, LTBP4, FAM114A1, SLC6A17, NFKBID, TAGAP, NGF, CCNL1, OGN, CPXM1, PRC1, DSG2, TWIST1, PFKFB3, ESR1, LTBP1, TF, HMOX1, PTX3, SLC40A1, CALR, STK17A, LAMA1, PCOLCE, NPY, TLR4, WAS, CCDC60, CXCL9, IHH, HBEGF, XDH, NOSTRIN, RANBP3L, FDPS, ERG, DEPP1, PCNA, AKIRIN2, MAP1A, NCF4, PGM5, HES1, TPM2, CD53, CNMD, HLA-DOB, KLF4, ITGA6, MAFB, POU3F1, HSD17B1, BMP6, CYTIP, MELK, TCEA3, ADAMTS17, NET1, CBLN2, APP, TRIB2, PLIN5, IL11, BAX, PYROXD2, PCDH8, MFAP2, COL24A1, PRDM1, IGFBP4, TLL2, SLAMF6, CYBA, SEC11C, ENTPD2, COL16A1, PCDH18, ZNF394, BHLHE40, FAM43B, PI15, TPST2, JMJD1C, CAV1, COXFA4L3, SYNE2, CST3, ANKRD37, NUPR1, DERL3, NXT1, LSAMP, SPARC, BHLHE41, ROBO4, IPCEF1, SPEF2, CYP24A1, CCDC80, ACTA2, HHEX, SLC25A4, NOVA1, NRXN1, PROX1, PHACTR1, BTBD8, AMIGO3, IGFBP7, FCER1A, SLC6A6, SMC2, STAP1, NRTN, ITGAL, GSTM3, BFSP2, EMID1, CENPN, ADAP1, CCDC39, DHRS9, ZC3H12C, MYO1E, VIM, CD40LG, TUBB4A, BIRC5, METRNL, IRS2, ABI3BP, MATN4, ZNF711, ARG2, MYLK, FHL1, ENPP3, LY6E, HCST, TMEM37, PDIA4, NCAM1, REEP5, RUNX3, FST, ADAMTS5, SCN9A, PRKCG, RGS2, KCNC2, C1QTNF5, PAF1, PDE5A, ABCB4, ANKRD28, EVI2B, ST8SIA4, RASSF8, UACA, SCARB1, DUSP5, TXNRD1, VCAM1, COL5A1, NAPSA, FDX1, ECE1, CDCA2, ACSBG1, IL1R1, JPT1, TFPI, TCN2, CEMIP2, GSN, FZD4, SVEP1, LARGE2, S100A16, THEMIS, BUB1, RYR2, JAM2, KCNK5, KLF2, H2BC11, SNX10, PHLDA1, SMOC2, CKB, NES, UHRF1, LAMA2, TMEM165, SELENBP1, PLOD2, PTGS2, REM1, ADGRG6, S100A2, ZBTB35, CTSL, NCKAP5, ANXA2, HHIP, ARHGAP18, CCN1, IGF1, IGFBP6, HLA-DRA, IFNGR1, ALDH3A1, EPHX1, TMEM190, NDUFS4, COBLL1, RGS10, TROAP, AR, MATK, CRISPLD1, CLEC14A, PLEKHO1, ABCG2, SC5D, KIF4A, IFI44L, CHAF1A, GRIA4, LPL, KIF2C, COL14A1, RRAD, RBP4, NRP2, IL18, BAG3, USP53, TTC36, GJA4, FGL2, RIMKLA, METRN, NEO1, CD247, SLCO2A1, ATAD2, MFAP5, HLA-DMA, ANLN, ANGPT2, NEIL3, ECM1, H2AC20, EOMES, LMCD1, FOXF1, NXPE4, ANK3, PARD6G, PRICKLE1, LYPD1, CTSC, CXCL14, LAT2, ETS2, STRA6, PTGES, DSTN, KRT17, STK17B, LTB, FASLG, MMP19, PADI1, AVPI1, UPP1, ACTA1, DDIT3, PTGR1, PPIF, NR1H4, RGS4, IGFBP3, CRELD2, SCN7A, SDS, CSF1R, CD44, KRT18, SCG3, VILL, CD14, LRRC17, CD69, AKAP5, SSC5D, TESC, AEBP1, LIMCH1, ADAMTS18, CMBL, DUSP1, BAZ1A, CSDC2, WNK3, ENG, RCAN1, KIF11, H1-2, NMB, BTK, ART3, TTK, EGFL8, LTC4S, IFIT1, DUSP6, CD74, UAP1, ARHGAP22, CCDC160, KHDRBS3, ERCC6L, SGO1, THBS2, CPAP, SGO2, LCP1, ID4, GAS1, PARM1, GZMM, MZB1, CCBE1, HEY1, CALM3, PRELP, FAM184A, OAS1, CSRNP1, DYRK3, MGP, MAFF, SDE2, IL10, LRIF1, EPHA4, SPON1, MFSD2A, HOXA6, MCAM, CTNNA3, ZFHX4, KCNH2, MYO1G, PLCL1, TMTC2, TNFRSF9, ADA, CLNK, RASGEF1A, KIFC1, PCDH17, DKKL1, FBXO5, HPN, PLAT, IER5L, H1-1, TM4SF18, GNB1L, MXI1, HERC5, MND1, MRPS25, CNKSR3, CD48, IGFBP5, LMLN, PKHD1L1, GPR183, PXDN, LRPAP1, CFAP20, PTPRO, TNNI1, HAPLN3, H2AC11, ARID5B, ARHGDIB, EZR, SMTN, EMP3, CAVIN2, NPTX1, F8, SMC4, CD274, LCN2, NDRG4, CCND1, SLC41A1, CDC42EP3, GMFG, MANF, SLAMF7, DCN, ERC2, DTYMK, TFPI2, CLDN1, PPP1R14A, LHX9, RUBCNL, CYP11A1, MCM3, PLCE1, CTTNBP2, DUSP2, ACTG2, FDXR, S100A12, EMX2, ABCC9, COLEC11, PLEKHH2, TAP1, TBX3, H2BC15, BBLN, MECOM, BMP2, KDR, GPX1, NEXN, ARHGAP28, SFRP1, LGALS3, EDN1, KCNAB1, CRABP2, KIF18B, PDK4, GZMK, AMIGO2, CCN3, APOA1, SAMSN1, PLEK, GRIA2, SERPINB1, CAPG, KIF22, PSPH, TIMP2, FAM162A, PTN, UTRN, PLPP1, MFAP4, KITLG, FBLN1, CXCL6, FGL1, GPC3, CCDC81, CPXM2, VEGFC, FRMD3, AQP3, RARRES1, NTS, IQGAP2, H6PD, COL6A2, HMGCR, GADD45A, RAB11FIP1, PTPRB, RABAC1, FILIP1, GRB14, PTPRE, IGSF10, SEMA3D, NR4A3, KHK, CXCL8, ITGAV, CTLA4, GADD45G, PRKAR2B, PPIB, IL2RB, SERPINE1, ICAM5, POLQ, ARAP2, EDNRA, TNFSF10, LGMN, IER3, CDH13, LMNA, CTNNAL1, ARFGAP3, SFRP5, HNMT, COL4A6, SLC7A11, PALMD, CCL21, LDLR, GALR1, QRFPR, CLGN, UBB, COL15A1, SCUBE2, CRIM1, DIAPH3, CENPE, EPSTI1, OSR1, AP3B2, EDNRB, TGFB3, ARHGAP20, CLSPN, SEC14L1, PDE3B, C7, KLF6, SCAP, TMEM47, CPZ, S100A10, MEDAG, ADAMTSL5, EMB, EBF1, TNFRSF21, COCH, TMTC1, ACKR1, ADAMTS9, HK3, DCLK1, WDFY4, MRPL18, CDCA8, IRX5, CADM3, TNFSF14, MYB, PGM2, SQLE, ACE2, HMGCS1, CHODL, CTSZ, MAP7D2, ATP1B1, PLA2G7, LUM, NME2, CDCA7L, TOP2A, CXCL12, NLRP3, ASPN, RSPO3, DPP4, GATM, ITGA2, PARP14, ASF1B, KIAA0408, GAS6, SH2D1A, SFRP2, F2, RGL1, NIBAN1, NCALD, DTX1, ARL4A, MMP12, MAP2, TAGLN, DRC11, SOX9, CD68, PROS1, ADAM23, CD28, PFN1, TENM2, F3, SPARCL1, COL4A1, SMARCA1, ECT2, PXDC1, RASSF9, EN1, CCDC167, TGFBI, TENM1, EVA1C, ENPP1, RIMS2, VLDLR, KIF14, CDO1, CHEK1, DKK2, FILIP1L, SCD5, PARVG, MMRN1, STC1, UNC13C, PLTP, SHCBP1, AMPD3, CDCA3, BCR, RRAS, APOD, SWAP70, DSP, OVGP1, CD40, GATA5, ANKRD1, CPE, TIMP3, ADAMTS20, KNSTRN, LMOD1, CRYBG3, RBM38, LAMB1, TOR3A, IRX3, PDE2A, ITGA5, PCDH9, H2AZ2, FAM181B, COL6A1, CXCL10, LTA4H, TEX15, TMIGD3, DNAH9, COL3A1, PDE4B, CLDN5, GPBAR1, TNFAIP3, FMO1, KDELR3, HCK, RAB7B, PRR5, LRRC2, RGS1, CFP, CDKN1A, DNAH11, HORMAD1, WNT11, NT5E, RUNX2, PDGFRB, PMP22, DNAH5, CLEC7A, REXO2, PIMREG, SMOC1, BMP4, CACYBP, SAMD9, GDA, RELN, SORBS2, MYC, MIS18BP1, DNASE1L3, ICOS, RERGL, PTPN6, CDC20, COL8A1, RAMP2, PROCR, GFRA1, NEK2, COL4A4, PKP1, LAMC3, MATN2, JAG2, TXK, TFF2, STX11, FBLN7, TRAF3IP3, BAIAP2, GPX3, FABP3, RASIP1, NFKBIZ, MACROH2A2, MCM5, PIM3, CMYA5, TNF, IL7R, SPP1, CARD9, SDC2, CCN2, NXNL2, IRF9, ITPKC, ITGA1, SPTBN1, FOXP2, GEM, RGCC, CNN1, CIT, KIF18A, KBTBD7, FYB1, P2RY10, NNAT, SLA, CRISPLD2, EREG, ABL2, ELOA, CKAP2, S100B, NGFR, PCDH7, CIB2, ADAMTS4, CAVIN3, TRPC6, CDC6, PHGDH, SHISA2, UCHL1, SERPINA5, GNG11, INHBA, SLC7A5, GPRC5C, JAG1, PPM1N, FLT4, KLHL4, TNNI3, DCTPP1, NCF2, TMEM59L, EMILIN2, PDGFRA, CRYAB, CCL19, GPR18, MDFIC, DAPP1, PLD4, INSIG1, SDF2L1, PTHLH, CHGA, UMPS, KLRK1, LFNG, FOXJ1, SYT1, WARS1, ABCC8, ITGB2, SERPING1, CD36, LAPTM5, NR4A2, CXCR4, TFEC, FAT1, RSAD2, CD84, C1orf54, AFAP1L1, ZFAND5, H2AC25, KCNJ8, ATP5MC3, MTUS1, MYH11, KIF23, CITED1, BTC, FAM162B, EFNB2, ALDH1A2, CRTAM, TMEM61, BLVRA, MXRA8, TIPARP, PMEPA1, GRN, NFKB1, CLEC1A, AIF1, CFAP210, BZW2, IFIT2, BRIX1, KIF15, GUCY1B1, SDC4, FGF2, CD86, TIMP4, CDKN3, USPL1, INHA, CSF1, TP53BP2, SLC9B2, BICDL1, TMEM176B, VIPR2, TTC27, NCR3, ACAN, FOXO1, STAR, NUCB2, KLF5, GPR171, DLGAP5, PRUNE2, PTPRZ1, ANGPTL1, ADGRG2, WNT6, CDCP1, ALPL, FABP5, CCL5, OXT, LMO2, AURKA, ADGRL4, H2BC18, HTR4, IL1A, CKS2, SBSPON, PRDX4, KCP, TCF4, GPR174, ID2, IFIT3, RALA, STAB1, PRSS23, RRM2, LOX, FGF18, CLEC12A, SCN3A, FRMD4B, RASL11B, NCAPG, EMCN, CENPF, CHL1, CYBB, CXCR6, ADAMTS19, SERPINE2, POSTN, TM4SF5, PTPRC, RASSF4, SLC16A7, SLIT3, LUZP1, COL6A5, SGMS2, ENTREP1, SGK1, SOAT1, MEF2B, MAL2, TCF19, CLEC11A, L1CAM, SLC20A2, CYB5R3, KPNA2, PLIN2, MRTFB, TKT, SAT1, SHTN1, SQSTM1, FAM229B, NAV3, FNDC1, KCTD8, ANO4, REL, AEN, GFPT2, ARHGAP30, RXFP1, AIG1, HOXD10, FBLN2, EBI3, CRYBG1, SNAPC2, PRRX1, PDLIM4, HMGB2, GJA5, TCAP, CDH19, EZH2, KIF20A, IFI6, LAMA4, APOE, CEP55, FSHR, THBD, GTF2F1, ADM, ADRB2, GJC2, BANK1, CEP78, ITGA4, SPC24, NID1, B3GALT4, RND1, CD3D, PECAM1, SPDL1, ISG15, DES, RCAN2, LMNB1, KIT, SLC1A5, CTSH, AREG, IKZF2, HMMR, ECM2, NUF2, GPM6A, TIMP1, C2, NKG7, SYNM, MYBL2, COL4A2, RNF19B, LONRF3, ITIH5, RASL11A, AURKB, CST7, ESPL1, ADGRF5, TIPE3, DAB2, ISYNA1, HERPUD1, VWF, RGS5, RASGEF1C, RPA3, BIRC3, HELLS, IGFBP2, UBE2C, CA4, ADAMTS12, LPAR6, FREM1, IFNG, SAMHD1, NPDC1, NDRG1, NR5A2, CCK, CCL14, CALCRL, DPYSL3, ENO1, CADM1, BGN, NDC80, MNS1, CDKN2C, OSR2, CCDC146, FN1, GIMAP8, BCL2L15, F5, HTR2A, H1-4, C3, PPL, PSMB8, MYOC, SELP, ALAS1, COL21A1, IL18BP, PDLIM1, COL5A3, RASD1, DNAI2, NTF3, RND3, GJA1, BNC1, SNX8, SHF, ARF4, NMNAT3, MYOCD, HS3ST3A1, TLCD4, IRF5, BRCA2, GARIN4, CDH5, LRRIQ1, HMCN1, DEPDC1, CCL26, SELL, POLR1F, A2M, RSPH1, RSPH4A, S100A4, TRPM6, KCNN4, KANK3, CYP51A1, COL5A2, TPX2, MAP1LC3C, NOS2, GASK1B, IGSF6, COL12A1, PLP1, SYNPO2, H2BC12, WFDC1, TENT5A, EPAS1, CDH2, FBN1, EFNA1, FABP7, GMNN, COLEC12, SCIN, FEZ1, ATAD5, SRGN, SEMA3C, AKAP12, ADAMTS1, MX1, NEFM, TM4SF1, MYCT1, NFE2L3, ID1, PYCARD, COL1A2, BRCA1, GIMAP1, CTSB, TEK, ZNF296, ADAM12, CORO1A, TLR2, PTGES2, ZNF503, TBC1D9, MCM2, IDI1, PNMT, ADA2, GLDN, TSPAN5, RALYL, TK1, MRO, GGT5, LGALS1, PLAC8, ELN, CCNA2, ZNHIT6, TRHDE, GBP2, COL4A3, IFIH1, ZFAND2A, ACKR4, ATP8B1, TGIF1, CD96, MMP23B, IRF1, GPC1
Column: Table4.XLSX-Supplementary_Data_3_DEGs_of_ea-Unnamed_7

Genes (1188): NXNL2, SPARC, CDH5, CRTAM, KIF20A, CIT, PLIN5, REL, SGO2, ALPL, TRHDE, TRPM6, LRPAP1, SERPING1, PDGFRB, PSPH, AURKA, GAS6, CACYBP, TAGLN, GRIA4, TFEC, BAZ1A, CTSZ, GATA5, MMRN1, CKS2, MRTFB, HTR4, STK17B, SAMHD1, PLCL1, DUSP5, NTF3, TRPC6, SGMS2, DYRK3, TENT5A, INHBA, HES1, CCDC39, TOP2A, FLT4, CTSL, CHEK1, COL5A3, SEMA3D, TMEM47, RABAC1, RASGEF1A, TFPI2, UAP1, SLC41A1, CRABP2, KANK3, IRX5, DSP, PRDX4, NDRG1, HPN, CPZ, GASK1B, GATM, NRP2, LAMA2, CRELD2, CCN1, CPE, IGFBP6, FEZ1, CLEC1A, NLRP3, PARM1, CHL1, GPR171, CTSH, SORBS2, SQSTM1, EDNRA, RAB11FIP1, RALA, PPIF, SLC7A11, ISYNA1, SLC40A1, IL13RA2, NPTX1, PROCR, ADAM12, CST7, SERPINE1, TCF19, RASSF9, GZMM, COL14A1, GFRA1, FST, S100A2, BMX, LYPD1, CXCL11, EDNRB, ENG, FAM184A, RXFP1, CXCL8, LHX9, COL3A1, APOA1, BTC, ARAP2, JAM2, EVA1C, AIG1, COL5A2, RRAS, STX11, NKG7, RND1, SCARB1, ZNF711, PDIA4, SPTBN1, IQGAP2, ADA, KDELR3, SCN9A, CCDC81, CD3D, ZNHIT6, ADAMTS17, KIT, LRRIQ1, TNNI1, ID2, ERG, H2AC20, RGS17, FHL1, ADAMTS4, BUB1, SHCBP1, CDO1, HLA-DRA, NCAM1, PRRX1, RASD1, ZBTB35, ARL4A, AEN, CD53, TTC36, KCNH2, TGFB3, RGS4, SBSPON, CKB, KHDRBS3, ENPP1, SYNM, ASPN, PMP22, KLF5, GRIA2, MZB1, BBLN, NCR3, FCER1A, CMBL, SMTN, ACTA2, LONRF3, LTB, FREM1, GFPT2, IRX3, CLDN1, F3, IGSF10, ABCB4, IL18BP, EPAS1, OGN, NGF, LTA4H, H1-2, SDF2L1, GPR18, TAGAP, POLQ, DPYSL3, LMOD1, LMNB1, DRC11, PCDH8, SCD5, FILIP1, APP, KITLG, PGM5, CDH13, SLAMF6, MYH11, CLDN5, ADAMTSL5, SFRP2, OSR1, EREG, TIMP4, FGL2, NEXN, CDCA3, STK17A, KCTD8, DEPDC1, RUBCNL, DNAH9, DCLK1, ADGRG6, NUCB2, AURKB, PYCARD, CDKN1A, CHGA, ATP1B1, TEK, HK3, TNFAIP6, HEY1, CLGN, USP53, CA4, H2AC25, NDC80, FAM43B, MATN2, MFAP4, SH2D1B, AREG, PDK4, PCDH17, TLR4, COLEC11, CCDC160, ERCC6L, ANKRD28, GRB14, VEGFC, PTPRE, TMTC1, RHEX, IGFBP2, SERPINB1, SLA, GZMK, MGP, ADAM23, PECAM1, SNAPC2, CTNNA3, ADAMTS9, GSTM3, EOMES, NDRG4, ARHGAP22, HERPUD1, LAPTM5, TMIGD3, KLF6, PLEKHH2, CXCL14, PDGFRA, RERGL, CDKN2C, CYP51A1, GPRC5C, CSF1, DEPP1, HOXD1, VLDLR, CDC42EP3, RGS1, ITIH5, TNF, GAS1, PYROXD2, CSDC2, BAG3, GJA5, DLGAP5, FAM181B, ITGAV, IRF5, FGL1, MFSD2A, TCN2, JAG2, FAM229B, PHGDH, CDH19, IER5L, CYTIP, EPHA4, GBP2, LMCD1, TLL2, PIMREG, TNC, METRNL, IFNG, BRIX1, FOXP2, IL11, TBC1D9, COL8A1, GARIN4, BCL2L15, MMP12, EDN1, C7, PPM1N, MRO, TNFRSF9, ACE2, SAT1, FOXF1, TCAP, ART3, COL4A3, CDKN3, KIF15, IGFBP5, GPX1, ITGA2, NPDC1, PLPP1, LY6E, THBS2, MAP1LC3C, CALR, CCNA2, LCA5L, RASIP1, EN1, AMPD3, COL6A1, PRKCG, FILIP1L, KIF18B, MEF2B, TWIST1, ENPP3, MYB, PRR5, GIMAP8, GPC3, CIB2, PAF1, DKKL1, RGCC, NEFM, VIPR2, COL13A1, HOXD10, IGF1, HMGB2, OXT, PCDH7, TNFSF10, CDCP1, MNS1, LSAMP, TFF2, SFRP5, CDCA2, EMP3, TBX21, MMP23B, DUSP6, PDE2A, SCN7A, TMEM165, HLA-DOB, H1-1, AKAP5, CYBB, TNFRSF21, KCNC2, NEK2, PLAC8, CCDC146, RRM2, CCBE1, HCST, GPR174, HMGCR, CDC6, IRF9, CYBA, ACKR1, ARG2, EMCN, CD74, CYP1B1, EBF1, RANBP3L, CAPRIN2, TUBB4A, GGT5, RASGEF1C, DNASE1L3, MYOC, RAB7B, RIMS2, RNF19B, SFRP4, PCNA, AFAP1L1, PRUNE2, DTX1, PLCE1, LMNA, CLEC11A, SCN3A, SLC6A6, LGALS3, ADAMTS12, CADM3, SYNE2, ST3GAL4, CD247, CHODL, IL4, CD14, KLF2, PI15, LUZP1, MCAM, LAMB1, LOX, SPDL1, CD274, VWF, RND3, CRYBG3, STAB1, CCL21, C1QTNF5, SYT1, ARFGAP3, UBE2C, CHAF1A, NCALD, FYB1, SMC4, H2BC12, ABCG2, DSTN, FDX1, TCF15, IRF1, ISG15, CCK, ADGRF5, NRG2, NOSTRIN, SAMSN1, CRYBG1, SMC2, JMJD1C, S100B, UPK3B, ARHGDIB, RCAN2, CYP24A1, GJA1, PTGS2, UBB, H2BC15, MDFIC, ENTREP1, GPR183, NNAT, ADAP1, ID1, CYB5R3, NFKB1, PLP1, PHACTR1, MTUS1, ERC2, PTPRB, SFRP1, ADA2, COL4A2, EMB, PMEPA1, LCP1, CEMIP2, KIAA0408, MANF, RYR2, S100A12, IHH, CD48, FHL2, ECM2, ZFAND2A, JAG1, CCL26, CD68, GLDN, SCG3, HBEGF, ROBO4, ADAMTS1, KCNK5, FZD4, ABCC9, TK1, CMYA5, ALAS1, LTBP4, KCNAB1, ADM, IGFBP4, FBLN2, ABI3BP, XDH, IL1R1, SPARCL1, RIMKLA, RUNX3, PLEKHO1, CLSPN, PLD4, TF, CNN1, DTNB, ABL2, FDXR, NAPSA, MAP7D2, PXDC1, NME2, ITGA1, TSPAN5, SSC5D, CD86, BRCA2, PKP1, RGS5, BMP4, MND1, LFNG, RARRES1, ANGPT2, KIF18A, DPP4, LDLR, SPEF2, GADD45G, TAP1, IFI6, WARS1, LMLN, CRIM1, MYLK, MXI1, SHF, CSF1R, H6PD, ACKR4, ITGA5, UMPS, BFSP2, ARID5B, PPP1R14A, PTPRC, DUSP2, TPST2, STAP1, ESR1, WDFY4, L1CAM, RUNX2, PFKFB3, SPC24, HOXA6, EBI3, CEP55, TCEA3, PARP14, EFNB2, BHLHE41, IFI44L, NXT1, MYCT1, IGFBP7, TRAF3IP3, QRFPR, KHK, MATK, ARHGAP20, SCAP, RRAD, THEMIS, ACTG2, IFNGR1, SPON1, PALMD, CKAP2, TBX3, RBP4, GJA4, HMMR, NMB, ARHGAP18, STC1, IL10, KIF22, DCTPP1, PDE3B, IFIH1, FRMD4B, COL1A2, PRC1, CRYM, EVI2B, MATN4, MCM3, LAMC3, LAMA1, CDH2, ADAMTS5, SLCO2A1, SEMA3C, NIBAN1, IL6, PRDM1, CLNK, ANKRD37, S100A16, CEP78, KIF14, RGL1, ID4, PLAT, CENPF, AOX1, ANGPTL1, LTBP1, WNT6, HORMAD1, LMO2, ATAD5, PDE4B, CLEC12A, IFIT2, CYP11A1, TESC, BANK1, F8, KDR, FASLG, NET1, ZNF503, CD69, NEIL3, DTYMK, CALCRL, REM1, DHRS9, IGSF6, PLA2G7, CLEC7A, TCF4, LUM, ZFHX4, KLF4, SYNPO2, CAVIN3, CNMD, EZH2, CCDC167, FN1, INSIG1, CCL5, DNAH11, ITGAL, HLA-DMA, CD96, GMNN, IL33R, POU3F1, MFAP5, SCARA5, NEO1, REEP5, FMO1, KCNN4, TNFAIP3, CSRNP1, COL4A1, PTGR1, GRN, TP53BP2, TM4SF5, EPSTI1, C1orf54, ST8SIA4, SELL, AKAP12, TROAP, PCDH18, CD84, CPXM2, OMD, FBXO5, RSPH4A, H2BC18, ANK3, PXDN, HERC5, LAT2, OAF, CCL14, COXFA4L3, AMIGO3, TMEM190, CENPE, IGFBP3, TNNI3, RALYL, PTPRZ1, FAT1, KBTBD7, AR, DIAPH3, ZGRF1, BIRC5, ANXA2, SLC7A5, DDIT3, SHTN1, UTRN, NFKBIZ, PNMT, POSTN, ATP13A3, ANKRD1, CNKSR3, CD40, TXK, ENTPD2, ELOA, ADGRG2, CCDC60, CRISPLD1, BGN, SCIN, BAX, ACKR3, BZW2, SLC20A2, PTHLH, THBD, ESPL1, TIMP1, TKT, SH2D1A, MELK, FNDC1, IL2RB, CTTNBP2, VCAM1, ELN, HIGD1B, NR4A2, KRT17, FOXO1, TIMP2, COL16A1, GPBAR1, CDC20, PDLIM1, LGALS1, DKK2, RASL11B, REXO2, KCNJ8, APOD, RSPH1, IRS2, LPL, ALDH3A1, SELENBP1, PKHD1L1, SDE2, PTGES2, COBLL1, TMEM176B, HHEX, KRT18, S100A10, ITGA6, AKIRIN2, SERPINA5, STRA6, WAS, IER3, IPCEF1, CCN3, NXPE4, SQLE, SLC16A7, TNFRSF11B, ARHGAP30, NMNAT3, PTPRO, COCH, ANO4, ADAMTS18, BAIAP2, PDLIM4, CAVIN2, MXRA8, COL4A4, CTSC, CCN2, PIM3, TLCD4, TGFBI, RASSF4, GIMAP1, TMEM37, PDE5A, CTNNAL1, NR1H4, PTPN6, EMILIN2, OAS1, FGF18, HS3ST3A1, FSHR, BIRC3, UHRF1, HCK, FABP7, FDPS, MAP1A, SERPINF1, LARGE2, ADRB2, SMARCA1, PLEK, BRCA1, ZNF296, PTX3, KLRK1, MYO1G, F2, CDCA7L, NFKBID, ATAD2, KIF2C, BMP6, NCF2, EMID1, MYC, ECE1, CFP, BMP2, PGM2, PLTP, CXCR6, ADGRL4, NRTN, SELP, MAFB, CPXM1, SLC9B2, NR5A2, CD44, MEDAG, CPAP, GDA, HTR2A, WNT11, SLC30A3, KIF11, FGF2, EFNA1, NGFR, PSMB8, SEC11C, GSN, CD40LG, CST3, TEX15, LIMCH1, FRMD3, NT5E, H2BC11, CDCA8, NCKAP5, MSX1, H2AC11, IFIT3, PTGES, CFAP210, COL24A1, MCM5, CD36, A2M, NDUFS4, KPNA2, SHISA2, CORO1A, COL15A1, SLC1A5, ZFAND5, TIPE3, ICOS, COL12A1, RSAD2, HNMT, APOE, BTBD8, LRRC2, IKZF2, PTGFR, FABP3, INHA, NR4A3, SEC14L1, UACA, GJC2, SOAT1, USPL1, ETS2, HPGD, S100A4, NCAPG, KNSTRN, RGS10, KCP, COL21A1, MAFF, TOR3A, VIM, SLAMF7, SCUBE2, SC5D, CXCL9, UPP1, RELN, IFIT1, CCND1, NRK, SGK1, FBLN7, MIS18BP1, TENM1, MAL2, GPM6A, CRISPLD2, AIF1, KIFC1, PRICKLE1, RPA3, CXCR4, NID1, PRKAR2B, CP, TFPI, MPPED2, LTC4S, PARD6G, WNK3, TIPARP, KIF23, HMOX1, ASF1B, SVEP1, TLR2, STAR, SERPINE2, MFAP2, PADI1, TGIF1, P2RY10, SRGN, C2, EZR, PCDH9, WFDC1, MYBL2, PFN1, SMOC1, SDC4, ECM1, COLEC12, TENM2, UCHL1, JPT1, BNC1, DUSP1, OSR2, LGMN, FAM162B, ITGBL1, DAPP1, GNG11, PTN, RSPO3, ECT2, SPP1, MYOCD, PLOD2, CRABP1, MMP19, NCF4, LRIF1, ITGB2, DNAH5, COL6A2, PARVG, COL6A5, HSD17B1, CCL19, OVGP1, ATP8B1, METRN, SGO1, DCN, AEBP1, CXCL6, TTK, AMIGO2, SOX9, BICDL1, PHLDA1, HHIP, SWAP70, SLC6A17, FABP5, RBM38, POLR1F, ZNF394, CD28, CFAP20, HELLS, NES, TMTC2, H1-0, AP3B2, IL18, TPX2, TTC27, ENO1, TM4SF18, ADAMTS20, FOXJ1, GUCY1B1, H2AZ2, TPM2, NUF2, ACAN, SLC25A4, MAP2, COL4A6, ICAM5, CENPN, PPIB, GPC1, DERL3, MCM2, ACTA1, FAM162A, MYO1E, PCOLCE, ADAMTS2, MRPL18, TM4SF1, NOVA1, HMCN1, RAMP2, DNAI2, DAB2, CBLN2, DSG2, GMFG, B3GALT4, LPAR6, TIMP3, ACSBG1, ZC3H12C, MACROH2A2, ALDH1A2, TXNRD1, TRIB2, LCN2, F5, SDS, ARF4, CRYAB, EGFL8, CTSB, CALM3, SLIT3, ANLN, IL7R, KLHL4, ITPKC, RGS2, SNX10, CADM1, ADAMTS19, EPHX1, SIL1, PPL, NAV3, IL1A, NOS2, RASL11A, NUPR1, SDC2, FBN1, SMOC2, TMEM59L, EXOC3L2, PROX1, CAPG, ARHGAP28, ITGA4, PRELP, MX1, NPY, CLEC14A, CCDC80, MRPS25, GPX3, EMX2, H1-4, FBLN1, ATP5MC3, KIF4A, SAMD9, UNC13C, CITED1, C3, GTF2F1, BLVRA, NTS, LAMA4, AVPI1, TNFSF14, IDI1, PLIN2, GALR1, MECOM, GADD45A, BTK, RASSF8, PROS1, CAV1, NFE2L3, COL5A1, DES, VILL, TMEM61, CXCL12, CCNL1, CXCL10, GNB1L, SNX8, GEM, LRRC17, CARD9, RCAN1, PRSS23, ABCC8, HAPLN3, NRXN1, HMGCS1, BHLHE40, FAM114A1
Column: Table1.XLSX-Supplementary_Data_1_DEGs_of_ea-Unnamed_7

Genes (81): DPP4, CXCR4, COL21A1, COL4A2, CD74, COL6A1, PDGFRA, SIRPA, LAMP1, COL15A1, ACKR3, TNFSF14, ADGRV1, COL1A1, EPHA2, COL6A6, NCR3, PDGFRB, SORT1, COL4A6, KIT, NRP1, COL1A2, CADM1, NECTIN2, CD46, NOTCH3, FZD4, COL5A3, COL6A2, COL12A1, COL4A3, SORL1, EFNB2, COL4A1, IGF2R, CXCR3, COL4A4, COL18A1, LRP1, CADM3, TGFBR3, TNFRSF6B, MDK, IDE, LAMC1, RIPK1, COL4A5, MERTK, SLC7A1, PTN, PLXNB2, COL8A1, VSIR, NOTCH2, IGF1R, PGRMC2, ADORA2A, COL5A1, COL16A1, NOTCH4, HLA-C, NTRK2, TEK, FN1, NRP2, EPHA4, COL5A2, CRTAM, COL6A5, CSF1R, CXADR, VCAM1, COL3A1, JAM2, FBN1, COL24A1, CD55, KDR, L1CAM, COL14A1
Column: Table12.XLSX-cell_comm_annotation_estrus-Supplementary_Data_12_Cell_communication_annotation_within_yak_ovaries_during_estrous_period

Genes (47): COPA, IGF1, ADGRE5, WNT2B, PDGFA, EPHA4, BMP2, JAG1, MDK, CADM1, CCL4L2, PTPRZ1, BMP6, PDGFC, VEGFC, JAG2, BAG6, ANGPT4, BMP4, CSF1, GRN, IGF2, SEMA4C, TNFSF10, SEMA3C, EFNA1, FASLG, CADM4, CD47, NAMPT, NTF3, APP, KITLG, TNFRSF6B, PTN, VEGFA, EFNA2, L1CAM, SEMA4D, CXCL12, PDGFB, ANGPT2, NECTIN3, INHA, FAM3C, GAS6, TGFB1
Column: Table12.XLSX-cell_comm_annotation_estrus-Unnamed_1

Genes (68): COL4A4, PDGFRB, L1CAM, SEMA4C, NRP2, COL4A1, HLA-C, COL18A1, COL4A2, RIPK1, COL4A3, NCR3, COL16A1, ERBB3, PGRMC2, TEK, COL12A1, DPP4, TNFSF14, NRG1, COL14A1, SELPLG, LAMC1, NGFR, COL15A1, CADM3, CD74, CD55, COL3A1, CD80, COL21A1, KIT, CRTAM, EPHA2, CADM1, ADORA2A, CD44, COL5A3, ICAM4, EPHA4, FBN1, CLEC2D, PDGFRA, COL1A1, CXCR4, PTN, JAM2, COL4A5, FN1, KDR, COL1A2, NECTIN2, SIRPA, ICOS, PTPRS, VCAM1, COL6A1, COL5A2, CD46, COL5A1, LRP1, PLXNB2, TGFBR3, TNFRSF6B, CD40LG, EFNB2, CXADR, NOTCH1
Column: Table13.XLSX-cell_comm_annotation_pregnant-Supplementary_Data_13_Cell_communication_annotation_within_yak_ovaries_during_pregnant_period

Genes (51): BAG6, NRG1, TNFSF10, JAG2, SEMA3C, APP, CADM4, EPHA4, FAM3C, CTLA4, ANGPT2, NTF3, INHA, PDGFA, BMP2, CD28, TNFRSF6B, CXCL12, COPA, CADM1, ADGRE5, LSR, TGFB3, PDGFB, PTPRZ1, TNF, SEMA4C, NETO2, NGF, BMP4, PTN, CSF1, BTC, CD47, NECTIN3, BMP6, VEGFA, BMPR1A, CCL4L2, SELP, DLL1, NAMPT, VEGFC, TGFB1, PDGFC, L1CAM, JAG1, FASLG, EFNA1, KITLG, HBEGF
Column: Table13.XLSX-cell_comm_annotation_pregnant-Unnamed_1

Paper: PMC11390571
